Source: Rummagene, which extracts columns of genes from supplementary tables. Genes are given as human symbols even where the study used another organism, and not in the table's order.

Genes (8): CLEC11A HLA-DPA1 ACTB HLA-DRB5 IGLL1 HLA-DPB1 ATP5F1C GNLY
Column: 41598_2024_63492_MOESM8_ESM.pdf-9-IFT57_RPL29

Genes (8): MS4A1 RPL34 SOX4 HLA-DRB5 HLA-DPB1 RPS24 HLA-DPA1 SPINK2
Column: 41598_2024_63492_MOESM8_ESM.pdf-9-CD74_HLA-DRA

Genes (10): RPS23 HVCN1 ISG15 CCL5 NCF1 RPL34 RPS14 RPLP1 IFT57 RPS27A
Column: 41598_2024_63492_MOESM8_ESM.pdf-9-MS4A1_CD79B

Genes (8): GATA2 CD34 TCL1A SPINK2 CD8B HLA-DPB1 HLA-DPA1 SOX4
Column: 41598_2024_63492_MOESM8_ESM.pdf-9-CD79ACD79B

Genes (37): CTSW AKR1C3 RPS28 CD7 RPL7 KLRC1 RPL5 NPM1 RPL9 TYROBP RPL36 CD40LG TUBA1A TMEM176A LY86 PRSS23 MAL RPS12 ANXA2 RPL31 S100A11 RPL10A ADGRG1 CD3D S100A4 LGALS3 CPVL GIMAP5 CARS1 NKG7 RPS18 RPS27A IL32 RPL32 GSTP1 CST7 AQP3
Column: 41598_2024_63492_MOESM8_ESM.pdf-10-Unnamed_0

Genes (58): IL7R LYZ TRAT1 MAL GATA3 TNFRSF25 RGCC FTL CD27 GZMA KLRB1 CRIP2 TNFRSF4 CORO1B RPS3A FTH1 RPL28 RPS15A GBP1 NKG7 RPS14 CST7 CD40LG RPS12 RPL5 DDIT4 PLP2 GPX1 CCR7 CITED2 CRIP1 S100A8 RPS4X CLIC3 FCER1G GGA1 FBLN5 RPS15 RPL15 PTGER4 GIMAP5 RPL36 LDHB S100A4 HLA-DRB1 S100A9 VIM SIT1 CTSW KLF13 FLNA RPL31 GNLY AQP3 CD3D HNRNPA1 LEF1 ACTB
Column: 41598_2024_63492_MOESM8_ESM.pdf-10-Unnamed_2

Genes (55): LYRM4 ANXA5 ISG15 ZNF581 CARS1 CD74 ATP5F1C HLA-DQA1 VDAC1 TRAT1 JUND SLC25A5 CCT2 GIMAP5 CD3D GSTP1 HLA-DRB5 HCST HLA-DPA1 LDHA CST7 HMGB2 STMN1 CITED2 NKG7 GNLY AQP3 CD8A LYZ KDELR1 CPA5 XBP1 SNX2 CRIP2 S100B HLA-DPB1 LTB TUBB4B IFITM2 EIF4A1 ATG3 FGFBP2 MAL IL32 CCR7 SDF2L1 SSB CLIC1 GZMA RGS1 CCT6A IL7R CTSW CORO1B SPG21
Column: 41598_2024_63492_MOESM8_ESM.pdf-10-Unnamed_4

Genes (42): GNLY IL7R TYROBP S100A4 CD3D LEF1 CLIC3 NKG7 CD14 CD27 CCR10 CD40LG AQP3 CD8A ACTB KLRB1 IL32 CST3 S100A10 S100B S100A9 TIGIT ADTRP PRF1 TMEM176B CRIP1 KLRF1 CPA5 IL2RA CFD TRAT1 LYZ CCR7 GZMB CORO1B VIM CTSW S100A8 CARS1 FGFBP2 MAL CD8B
Column: 41598_2024_63492_MOESM8_ESM.pdf-10-Unnamed_6

Genes (52): GZMA TMEM176B FHIT AQP3 MAL CST7 CST3 CCR7 S100A10 S100B CTLA4 LDHB CA6 GNLY CORO1B CD14 NELL2 GIMAP5 TYMP ITM2A S100A9 RPS14 CRIP1 IL7R GZMB LTB CARS1 TNFRSF4 CHI3L2 PRF1 IL32 TIGIT CCR10 LYZ LGALS2 TNFAIP3 TNF NKG7 CD40LG GPR183 CPA5 RPS4X CD8A CRTAM EPHX2 S100A8 PI16 FANK1 CFD NINJ2 KLRF1 CLIC3
Column: 41598_2024_63492_MOESM8_ESM.pdf-10-Unnamed_8

Genes (15): CHGB ITLN1 SLC12A2 RNASE1 CA7 SLC25A5 CA4 APOC3 LDHA RBP2 SELENOP ZG16 CHGA REG4 APOA4
Column: 41598_2024_63492_MOESM8_ESM.pdf-11-TTR

Genes (14): APOC3 TFF3 CHGB NEUROD1 MGAM SPIB CHGA CYP3A4 BCAS1 ATOH1 LRRC26 OTOP2 APOB PCSK1N
Column: 41598_2024_63492_MOESM8_ESM.pdf-11-Unnamed_1

Genes (14): SPDEF CHGA KCTD12 LRRC26 SPIB BCAS1 APOB OTOP2 NEUROD1 SCGN CLCA1 RBP2 CYP3A4 SERPINA1
Column: 41598_2024_63492_MOESM8_ESM.pdf-11-Unnamed_2

Genes (8): RPL31 RGMB RPS6 RPL34 RPS28 ADGRG4 RPS12 NBPF19
Column: 41598_2024_63492_MOESM8_ESM.pdf-12-Unnamed_1

Genes (6): TUBB CENPW PCLAF ZWINT HMGB2 TK1
Column: 41598_2024_63492_MOESM8_ESM.pdf-14-TA_H2AFZ

Genes (5): CCNA2 RRM2 HMGB1 PBK TUBB
Column: 41598_2024_63492_MOESM8_ESM.pdf-14-HMGB1

Genes (10): RPL26 CREB3L1 ADH1C RPS6 RPS7 TFF3 PRPH RPL7 RPL15 RPS17
Column: 41598_2024_63492_MOESM8_ESM.pdf-17-SCG5_AMIGO2_PAM

Genes (10): FABP1 TFF3 CA2 FCGBP MALL TMEM54 PHGR1 SLC26A3 PAM KLK1
Column: 41598_2024_63492_MOESM8_ESM.pdf-17-MDK_CHGA_TUBA1A

Genes (11): TFF3 FCGBP IL32 IFI27 CLCA4 ITLN1 CEACAM7 FXYD3 FTH1 PYY CEACAM1
Column: 41598_2024_63492_MOESM8_ESM.pdf-17-CHGA_CES1_TPH1

Genes (11): TMIGD1 FEV TFF3 SELENOP FCGBP MS4A12 CEACAM1 CEACAM7 FABP1 GCNT3 KLK1
Column: 41598_2024_63492_MOESM8_ESM.pdf-17-MIR7-3HG_TUBA1A_CPE

Genes (11): SLC51B HHLA2 CEACAM7 MS4A12 GCNT3 SELENOP CDHR5 FEV TFF3 FCGBP CLCA1
Column: 41598_2024_63492_MOESM8_ESM.pdf-17-SCG3PRPH

Genes (10): NHP2 KRT19 SFN PHGR1 KCNN4 GJB3 RANBP1 GSR ST3GAL4 CCND2
Column: 41598_2024_63492_MOESM8_ESM.pdf-18-DMBT1_RBP7

Genes (9): UBE2C ASF1B RACGAP1 CDKN3 CCNB1 PBK CCNA2 DPEP1 AURKA
Column: 41598_2024_63492_MOESM8_ESM.pdf-18-PLK1_KRT19

Genes (6): KLF5 TUBA1B GSR HMGB2 SFN ST3GAL4
Column: 41598_2024_63492_MOESM8_ESM.pdf-18-RBP7

Genes (9): RANBP1 KLF5 RBP7 RFC4 CCNB2 CDC20 FABP6 CCND2 ID1
Column: 41598_2024_63492_MOESM8_ESM.pdf-18-DMBT1

Genes (9): SLC51A CDC20 GJB3 HMGB2 RBP7 FGFBP1 CDK1 SFN BIRC5
Column: 41598_2024_63492_MOESM8_ESM.pdf-18-DMBT1_1

Genes (8): RBP7 CCNB2 CDKN3 BIRC5 SLC51A CDK1 LMNA PLK1
Column: 41598_2024_63492_MOESM8_ESM.pdf-18-DMBT1_2

Genes (12): PHGR1 IAPP CHGB CCK TFF3 GHRL PYY CHGA FABP2 GIP TAC1 LYPD8
Column: 41598_2024_63492_MOESM8_ESM.pdf-19-Unnamed_0

Genes (12): RESP18 SLC51B CNDP2 VWA5B2 ANPEP GFRA3 CHGB FEV PCSK1N CPE FCGBP CCK
Column: 41598_2024_63492_MOESM8_ESM.pdf-19-Unnamed_4

Genes (9): CPE SULT2B1 PCSK1N NEUROD1 FCGBP MUC2 DPEP1 ANPEP VWA5B2
Column: 41598_2024_63492_MOESM8_ESM.pdf-19-Unnamed_8

Genes (24): AVIL KCNE3 CD24 JAML MCM7 SLC12A2 SNRPA1 DUT ESPN ASCL2 HMGN1 DCTPP1 MGST3 CPS1 SH2D6 ALOX5AP TUBB GINS2 RGS13 IRAG2 KRT18 LTC4S NHP2 RANBP1
Column: 41598_2024_63492_MOESM8_ESM.pdf-23-BEX1

Genes (21): IRAG2 HCK MGST3 CPS1 GUCA2B DUT GINS2 CD24 ANXA5 TM4SF4 SNRNP25 KRT18 NHP2 ALOX5AP FABP1 TUBB CDK5RAP3 RRP15 ADH1A UNG JAML
Column: 41598_2024_63492_MOESM8_ESM.pdf-23-CLCA3B

Genes (23): IGFBP4 TRPM5 SH2D6 HMX2 RGCC HCK ALOX5AP CPS1 DTL LTC4S AVIL DUT MYC GINS2 RGS13 DCLK1 ASCL2 RCL1 MCM7 HMGN1 IRAG2 SOX4 SLC12A2
Column: 41598_2024_63492_MOESM8_ESM.pdf-23-AMICA1

Genes (22): RCL1 TRPM5 RGS13 ALOX5AP ASCL2 PPWD1 LTC4S IRAG2 HMX2 IFITM3 GINS2 SH2D6 LGR5 MYC DTL DCLK1 HCK AVIL SP5 CDCA7 IGFBP4 PDGFA
Column: 41598_2024_63492_MOESM8_ESM.pdf-23-AMICA1_1

Genes (44): RBP7 SOX4 SP5 MARCKSL1 CCND2 PRXL2B LYPD8 HSP90B1 KRT8 SLC12A2 SFN LYAR LBH LGR5 LDHA SPC25 CYP2E1 SFRP5 HMGB2 GAS6 PHGR1 PHLDA1 AURKA PBK CRIP1 RGCC TUBA1B SPC24 CDK2AP2 PMF1 KIF22 PRAP1 FGFBP1 PDGFA ACOT1 GFRA3 KRT19 TUBB4B UBE2C CKS1B HMGCS2 IGFBP4 SLC25A4 TUBA1C
Column: 41598_2024_63492_MOESM8_ESM.pdf-25-Unnamed_1

Genes (57): ISL1 REP15 SMIM14 FXYD3 CYSTM1 BEX3 GUCA2B DYNLL1 KRT18 BPGM BIRC5 LGR5 PDGFB TUBB4B FYB1 APOA1 REEP5 SCGN ETHE1 ERLN ANPEP BEX2 HMGCS2 CDKN1A IL18 ADH1A RBP7 CRYBA2 CREB3L1 UBE2C IFITM3 DMBT1 RPH3AL RBP2 CPE ASCL2 CENPA IGFBP4 NUPR1 PCSK1N LMNA TPSG1 RGCC CCL25 REG4 PLAC8 MEP1B PNLIPRP2 KRT8 SELENOM ACOT1 SLC51A CRIP1 ARG2 LIMD2 ATOH1 MMP7
Column: 41598_2024_63492_MOESM8_ESM.pdf-25-Unnamed_2

Genes (56): ESPN HMGCS2 SH2D6 GUCA2A ATOH1 GFRA3 SLC51A CLPS REG3A SMIM24 KRT19 APOA1 CKS1B PDGFB KRT20 RBP2 IGFBP4 APLP1 FGFBP1 LYPD8 SELENOM MUC2 ASCL2 VWA5B2 SLC12A2 AVIL TPSG1 ACOT1 MEP1B NKX2-2 ALPI UBE2C LGR5 SP5 DEFA3 IRAG2 CRYBA2 CENPA CHGA DMBT1 TFF3 NEUROG3 ST3GAL4 HMGN3 TUBA1B CRIP1 AGR2 SPIB SPC24 FCGBP RGCC FEV GSTA1 SPINK4 ALOX5AP CHGB
Column: 41598_2024_63492_MOESM8_ESM.pdf-25-Unnamed_3

Genes (59): REP15 APOA1 CIT AGR2 AVIL CYP2E1 IRAG2 TFF3 CHGB RGCC KRT20 SH2D6 VWA5B2 GUCA2A ALPI SFN PDGFA MUC2 REG3A APLP1 TUBA1B DEFA3 MEP1B CLPS GSTA1 HMGCS2 TPSG1 FCGBP ALOX5AP ACOT1 ELOVL6 HIRIP3 HAO2 GFRA3 PDGFB LMNA HMGN3 UHRF1 CREB3L1 LYAR APOA4 NKX2-2 RBP2 CKS1B SP5 LTC4S LGR5 IGFBP4 ESPN NEUROG3 NUSAP1 FEV SLC12A2 INSM1 LDHA CHGA CKAP2 ATOH1 SPIB
Column: 41598_2024_63492_MOESM8_ESM.pdf-25-Unnamed_4

Genes (35): TUBA1B TOP2A SPC24 JUN H1-0 CDCA3 PHLDA1 LGR5 H2AX MARCKSL1 CKS1B BEX1 CCDC34 UBE2C H2AZ1 TMPO PHGR1 SP5 ARL6IP1 LBH CENPA LDHA MGST3 CD74 TUBB4B LSM3 GFRA3 CDK2AP2 IGFBP4 PDGFA RGMB HMGB2 NRN1 VWA5B2 NUCKS1
Column: 41598_2024_63492_MOESM8_ESM.pdf-26-DMBT1_LDHA_GSR

Genes (43): TM4SF5 TSPAN13 ADH1A S100A6 GLRX CCNB1 TUBA1A CREB3L1 SPINK4 DYNLL1 KRT8 GADD45A SMIM14 REG4 IFITM3 CD24 CPE REEP5 JAML CRIP1 PRAP1 DMBT1 TSPAN6 MMP7 LIMD2 PNLIPRP2 MKI67 ASCL2 PDGFA CD74 ANPEP PLCG2 UBE2C ESPN SEC61B H2AX ATP2A3 KCTD12 FXYD3 LDHA IGFBP4 CDC20 CENPA
Column: 41598_2024_63492_MOESM8_ESM.pdf-26-CCNA2_RBP7DMBT1_DMBT1KRT19

Genes (38): LMNA SELENOP CDCA7 LTC4S ERLN DEFA3 PLAC8 ALOX5AP VWA5B2 MGST3 ALDH2 CCDC34 DUT RGS13 TUBB ESPN CENPA AVIL TXNDC5 GUCA2A IFITM3 LSM2 CCL25 TMPO ASCL2 JAML CD74 ITLN1 CKS1B IRAG2 CD24 PDGFA TUBA1B ADH1A SH3BGRL3 SLC12A2 NUCKS1 TFF3
Column: 41598_2024_63492_MOESM8_ESM.pdf-26-DMBT1_KRT19

Genes (35): RAC2 CDCA8 GUCA2A RGCC CNNM4 CCNB2 GEMIN6 ALOX5AP CD24 PIGK SMC4 ADH1A CYSTM1 ANGPT4 PAPSS1 IRAG2 TUBB GIP LSM2 HCK TUBB4B BEX1 FABP5 CCDC34 KRT18 CENPH TM4SF4 CDK1 SNRNP25 JAML FCGBP ID1 CUX1 AGR2 LY6E
Column: 41598_2024_63492_MOESM8_ESM.pdf-26-DMBT1_BIRC5_TK1

Genes (35): FEV FCGBP LGR5 GUCA2A JAML RGCC LTC4S ASCL2 AVIL LMNA CCDC34 KCNE3 SH2D6 SPIB CELF3 TFF3 CLPS RGS13 IRAG2 H2AX PDGFA MUC2 BIRC5 SLC12A2 UBE2C ALOX5AP HCK DCLK1 SELENOM CENPA TOP2A CDCA7 TRPM5 TPSG1 TUBA1B
Column: 41598_2024_63492_MOESM8_ESM.pdf-26-DMBT1CAR4RBP7

Genes (38): REP15 MUC2 SP5 RGS13 HCK TOP2A IGFBP4 TPSG1 KRT19 SH2D7 IRAG2 PCSK1N RGCC LGR5 CENPA PDGFA BEX1 ATOH1 NUCKS1 AVIL SPIB RGMB JAML CHGA PDGFB H2AX CCNB1 ST3GAL4 ALOX5AP TRPM5 UBE2C TUBA1B FCGBP CLCA1 ASPM SH2D6 GSTA1 DCLK1
Column: 41598_2024_63492_MOESM8_ESM.pdf-26-Unnamed_7

Genes (28): OXNAD1 KLRB1 PSAP LEPROTL1 COTL1 LYAR CD8B FTL KLK1 KLRG1 LEF1 LDHB FTH1 RPS12 SLC4A10 MAL NCR3 TNFAIP3 GNAI2 GZMK SPOCK2 PDE3B TRABD2A RPS18 CTSS FHIT NELL2 IL23R
Column: 41598_2024_63492_MOESM8_ESM.pdf-27-Unnamed_0

Genes (32): SPOCK2 TCF7 LYAR LEPROTL1 MS4A7 CAMK4 TRABD2A CD8A TCF7L2 OXNAD1 NCR3 LDHB RPS18 FCGR3A ITM2A DUSP2 AIF1 CD69 RPS12 FHIT GZMK JUN NOSIP MAL NELL2 LST1 IFITM3 IL7R BCL11B CD8B LEF1 CSF3R
Column: 41598_2024_63492_MOESM8_ESM.pdf-27-COMET

Genes (31): CCDC57 PDE4D TNFAIP3 TOB1 TUBB2A FAM177A1 KLF4 TNF PDE3B SPOCK2 NOSIP LST1 CDKN1C HSPD1 AIF1 FLT3LG JUNB DDIT4 CCL20 LTF RPS12 RGCC NELL2 SAT1 AQP3 LEF1 CCR7 FHIT GIMAP7 BCL11B COTL1
Column: 41598_2024_63492_MOESM8_ESM.pdf-27-Unnamed_2

Genes (26): NELL2 RORC CDKN1C KLRG1 NCR3 TRABD2A IL23R PDE3B MS4A7 SPOCK2 ITM2A GZMK CD8A KLRB1 OXNAD1 MAL CD8B LEF1 S100B SLC4A10 NUCB2 BCL11B LDHB LYAR FHIT CSF1R
Column: 41598_2024_63492_MOESM8_ESM.pdf-27-Unnamed_3

Genes (29): CDKN1C LEF1 SLC4A10 PCSK1N MAL RORC CLEC4F APBA2 TRABD2A CXCR6 AK5 NCR3 CD8B SFRP5 SCART1 GZMK CD40LG NELL2 ZDHHC1 CARS1 NOG MLLT3 CCL20 CD8A ARHGEF39 S100B FHIT IL23R ADTRP
Column: 41598_2024_63492_MOESM8_ESM.pdf-27-Unnamed_4

Genes (9): CTSS PIKFYVE TYMP FCN1 CSTA MPEG1 SLC11A1 KIF5C LYZ
Column: 41598_2024_63492_MOESM8_ESM.pdf-28-Unnamed_0

Genes (9): GCA S100A8 S100A9 JUN MPEG1 CEBPD CSF3R S100A10 S100A12
Column: 41598_2024_63492_MOESM8_ESM.pdf-28-CYSTM1

Genes (10): CSTA CD177 FCN1 CEBPD CD14 CXCL8 MPEG1 VCAN LYZ NAMPT
Column: 41598_2024_63492_MOESM8_ESM.pdf-28-Unnamed_1

Genes (9): IER2 VCAN CD14 SRGN RETN CXCL8 S100A12 G0S2 HBA2
Column: 41598_2024_63492_MOESM8_ESM.pdf-28-Unnamed_2

Genes (10): FCN1 MPEG1 MMP9 S100P LYZ S100A8 VCAN ALOX5AP CST3 CD300E
Column: 41598_2024_63492_MOESM8_ESM.pdf-28-Unnamed_3

Genes (10): CD14 VCAN FCN1 CD36 CD300E PGLYRP1 CYSTM1 FCGR3B ANXA3 MPEG1
Column: 41598_2024_63492_MOESM8_ESM.pdf-28-Unnamed_4

Genes (32): FOS FOSB SEL1L3 PIKFYVE TMSB10 CPNE5 TNFRSF13B COTL1 CD70 MAL LEPROTL1 IL4I1 CREM TLE1 CD69 LTK FTH1 PERP RPS18 CLIC1 OSBPL10 RGS10 SPOCK2 CCR7 BANK1 AQP3 RAC1 GPR183 CA2 LYZ CYBA ARHGAP24
Column: 41598_2024_63492_MOESM8_ESM.pdf-29-APOBEC3G_RUNX3

Genes (30): TNFRSF25 GSTP1 BANK1 PPA1 PSAT1 KLK1 SRGN HLA-DPA1 AREG SEC11C HLA-DRA MS4A1 SORBS2 RNH1 TBC1D4 POLQ FCER2 DERL3 SUB1 HLA-DPB1 CD70 UFSP1 PLPP5 FCRL1 HLA-DQB1 VIM HLA-DQA1 GAPDH MANEA ITM2C
Column: 41598_2024_63492_MOESM8_ESM.pdf-29-CLIC3Mono_IFNG

Genes (36): CST3 DERL3 BANK1 FCRL1 ICOS CADM1 CCDC88A BLK CD40 ITM2C CD79A FCER2 NRARP CNKSR1 LGMN HOMER2 MAF GIMAP7 MS4A1 MZB1 TRAT1 CD22 CD52 CCR10 TNFRSF13C P2RX5 TNFRSF17 EZR CD37 VPREB3 LY9 JCHAIN ARID5B EBF1 CYP2S1 ATP1B1
Column: 41598_2024_63492_MOESM8_ESM.pdf-29-GZMA_GZMM

Genes (36): TAMALIN SSR4 EZR HLA-DPA1 FTH1 CST3 RPS18 MS4A1 HLA-DRB1 HLA-DPB1 H1-2 ACTB CD79B DOP1B CENPM HLA-DQB1 PHACTR1 SEC11C CD1C NEIL1 CD79A TENT5C HLA-DRA IGL ISG15 CD74 KLK1 DUSP2 HSP90B1 MZB1 EGR1 RTKN2 JCHAIN HLA-DQA1 PPIB BANK1
Column: 41598_2024_63492_MOESM8_ESM.pdf-29-CCL5GNLY

Genes (30): MZB1 MAF FCER2 CYP2S1 CD1C CLIC2 MS4A1 NRARP ITM2C ZBTB32 HLA-DQA1 HLA-DQB1 TNFRSF17 TNFRSF13B CTLA4 ATP1B1 KLK1 CORO1B LGMN CDC42EP4 FCRL1 GNLY CD28 BANK1 ICOS CD79A CD70 JCHAIN ZC3H12D DERL3
Column: 41598_2024_63492_MOESM8_ESM.pdf-29-GZMB

Genes (28): PLPP5 SHISA8 FCER1A SOX5 IL2RA VSIG4 BMP8B FCER2 MIXL1 CCR10 PSAT1 CNKSR1 TBC1D4 KLK1 NPDC1 GZMA TNFRSF17 B9D1 SDS FLT3 ARHGAP24 PTPN20 CD70 FCRL1 ICOS TNFRSF13B APOC1 CCR4
Column: 41598_2024_63492_MOESM8_ESM.pdf-29-GZMB_1

Genes (19): DUSP2 RPS18 GZMK DUSP1 TCF7 RPS12 CARS1 CD8A RPS8 SLC4A10 IL32 PSAP KLRG1 NELL2 OAZ1 KLRB1 LEF1 LRRN3 NCR3
Column: 41598_2024_63492_MOESM8_ESM.pdf-30-FHIT_MAL

Genes (19): KLRG1 ITGA6 JUN AIF1 FTH1 ANK3 CD3G NCR3 LST1 GZMK RPS19 RPS8 MAL FHIT ADTRP PIK3R1 RPS18 DUSP2 IL7R
Column: 41598_2024_63492_MOESM8_ESM.pdf-30-TCF7_BCL11B

Genes (14): BCL11B OXNAD1 NCR3 DNAJB1 CITED2 TCF7 LEF1 KLRB1 LST1 TNFAIP3 CARS1 RCAN3 FCER1G STXBP2
Column: 41598_2024_63492_MOESM8_ESM.pdf-30-FHITMAL

Genes (16): LRRN3 S100B CD8A FCGR3A LEF1 ADTRP IL7R BCL11B OXNAD1 NELL2 HES4 CARS1 TCF7 DUSP2 LYAR SLC4A10
Column: 41598_2024_63492_MOESM8_ESM.pdf-30-FHITMAL_1

Genes (22): TCF7 TSPAN15 SYTL2 SCART1 S100B GZMK MAL CSGALNACT1 KLRB1 LRRN3 CARS1 HES4 BCL11B NCR3 REG4 LYAR DSEL FCGR3A ITGA6 KLRG1 CD248 NELL2
Column: 41598_2024_63492_MOESM8_ESM.pdf-30-FHITADTRP

Genes (20): VCAN CTSS CCL5 GPX1 FCN1 FCGR3B SOX5 GZMA PRF1 DUSP1 TYMP CD36 AIM2 SH3BGRL3 MATK SLC4A10 PSAP CST7 IL18RAP HCST
Column: 41598_2024_63492_MOESM8_ESM.pdf-31-EMP3

Genes (14): NAMPT S100A8 GZMA FTL IFITM2 MNDA FCGR3B CFD IL32 KLRD1 CCL5 CST7 HCST S100A9
Column: 41598_2024_63492_MOESM8_ESM.pdf-31-memory_B_cells_COTL1

Genes (21): MNDA CMTM2 C1QA CXCL8 GZMA FTH1 S100A11 S100A8 S100A9 MARCKS GNLY FCGR3B MT2A ISG15 IFIT2 STMN1 CTSW GZMK SAT1 CCL5 NAMPT
Column: 41598_2024_63492_MOESM8_ESM.pdf-31-RHOB

Genes (12): SIGLEC10 GNLY MNDA SLC25A37 CST7 CSF3R CMTM2 CCL5 S100A9 CFD NAMPT KLRD1
Column: 41598_2024_63492_MOESM8_ESM.pdf-31-AC104809_2

Genes (21): FCN1 CD36 NKG7 LYZ GZMH CSF3R CTSW CYP4F3 FCGR3B MS4A7 CST7 CMTM2 NR4A1 NAMPT GNLY CXCR2 CD14 MS4A6A FGFBP2 SLC25A37 ZNF703
Column: 41598_2024_63492_MOESM8_ESM.pdf-31-SIGLEC10

Genes (21): BANK1 MT-CO1 NPDC1 TMSB10 IL4R PASK BLK TNFRSF13B ARL4C KLRB1 RPS18 ADAM28 FCER2 BCL7A MT-CO2 MS4A1 PLPP5 SHISA8 MAP3K8 IL32 ERN1
Column: 41598_2024_63492_MOESM8_ESM.pdf-32-TRDC_S1PR5_POU2AF1_IL32

Genes (22): HLA-DPB1 PKIG ITM2A BANK1 MS4A1 MAF RALGPS2 SSR3 NCOR2 HLA-DRA JCHAIN PLPP5 MT-CO2 TNFRSF13C MEF2C BLK ADAM28 HLA-DRB1 FCER2 CD79A HLA-DPA1 TNFRSF4
Column: 41598_2024_63492_MOESM8_ESM.pdf-32-GZMH_GZMM_SEC11C_GNLY

Genes (25): EZR CD79A HLA-DRA FCER2 IGL CST3 ITM2A SMIM14 HLA-DQB1 TMSB10 MS4A1 IL4R CD2 MEF2C CLIC1 ODC1 IGLL5 RALGPS2 STX7 CD69 ATP2B1 HLA-DRB1 LIMS1 GADD45G CD79B
Column: 41598_2024_63492_MOESM8_ESM.pdf-32-HMGB2TUBA1B_IGLV3-21_TRAC

Genes (20): CD79B AQP3 CLEC10A CD1C JCHAIN SHISA8 CD79A ADAM28 ENHO IL7R MAF PLAAT2 IL32 MS4A1 TNFRSF13B ITGB1 FCER1A BANK1 PLPP5 IL18
Column: 41598_2024_63492_MOESM8_ESM.pdf-32-CTSWFGFBP2IGHA1_PRF1

Genes (21): CD79A CLEC10A FCER2 AFF3 NEFL UBE2C CD1C TNFRSF25 FOXP3 PLPP5 FCER1A EML6 ENHO IL2RA SOX5 FCRL1 TNFRSF13B PON2 SHISA8 VPREB3 SSPN
Column: 41598_2024_63492_MOESM8_ESM.pdf-32-GZMATNFRSF17CCL5PRF1

Paper: PMC11161599
